Gene lists read by software from the paper's tables and supplementary files (Rummagene). Names were converted to human gene symbols, whatever the organism studied; row order is not kept.

Genes (10): CD274, CD28, CXCR5, FAS, IKZF2, IL10, IL7R, ITGA4, PDCD1, TGFB1
Column: EJI-55-e70106-s001.pdf-1-Unnamed_0

Genes (255): ABCA1, ABHD17B, ABTB3, ACAP1, ACTB, ADORA2A, AGAP1, AKR1B1, ANKRD28, ANKRD6, APBA1, ARHGAP25, ARHGAP30, ARHGDIA, ARHGDIB, ARL5A, ARPC1B, ARPC2, ARPC3, ARPC4, ATP11C, ATP5F1E, ATP5MG, ATP8A1, ATXN1, BATF, BCL6, BCR, BEAN1, BEND7, BIN2, BIRC2, CAB39, CAST, CBX4, CCNJL, CCR2, CCR5, CD274, CD99, CDK6, CHCHD10, CLIC2, CMIP, CNTRL, COX14, COX4I1, CREB3L2, CSK, CTBP1, CTSC, CX3CR1, CYTH1, DDIT4, DENND5A, DGKI, DGKZ, DOCK11, DUSP10, EED, EEF1A1, EEF1B2, EEF1G, EEF2, EIF2AK3, EIF3G, EIF4B, ENO1, EPHB6, ESYT1, EZH2, FAM168A, FAM181A, FAS, FCHO2, FOXP3, FTH1, GAPDH, GAREM1, GDA, GLCCI1, GMFB, GNAI3, GNAQ, GNG2, GPR137B, GPR174, GPR183, GPX1, GRAMD4, GRAPL, GRB10, H1-10, HDAC1, HDAC4, HDAC9, HDGF, HEATR5A, HIC2, HIGD2A, HIVEP3, HMGN4, HNRNPA1, HYCC1, ICOS, IKZF2, IL18R1, IL18RAP, IL21R, IL2RA, IL33R, IL6ST, INPP5D, IP6K1, IPCEF1, ITGB1, ITGB2, ITGB8, ITPR1, JUND, KIF21B, KSR1, LAMTOR2, LIMS2, LTA4H, MAF, MAML2, MAN2B2, MAP2, MBD2, MCTP2, MGAT5B, MICAL2, MITF, MRPS21, MYL12A, MYL12B, MYL6, MYO1E, MYZAP, NAB1, NACA, NAV3, NBEAL2, NCOA1, NEDD8, NEK6, NFKBIA, NIBAN1, NLRC3, NME2, NMT2, NPM1, NSA2, NSD2, NUCB2, NUCLEOLIN, OSBPL3, PABPC1, PARD3, PCBP4, PDCD4, PDE4D, PDE7A, PHACTR2, PIGBOS1, PIK3C2A, PITPNM3, PKLR, PLCG2, PNRC1, POLD4, PPM1F, PPP2R2C, PRDM1, PRKAG2, PRKCA, PRKCH, PRMT2IP, PRR5L, PSMB5, PTMA, PTPN6, PTPRJ, RAB4A, RABGAP1L, RAC2, RACK1, RAI2, RAPGEF1, RASGEF1A, REEP2, RGS1, RHOA, RNF144A, ROMO1, RORA, SAMSN1, SAT1, SBNO2, SERF2, SERTAD2, SESN1, SESN3, SH2D1A, SH3BGRL3, SLC23A2, SMAD3, SMARCA4, SNTB1, SNX17, SNX24, SOX5, SPRED2, SRGAP3, STAT3, SUPT4H1, SVBP, SYF2, TAGAP, TARP, TBC1D4, TBX21, THYN1, TIMM13, TLE3, TMSB4X, TNFAIP3, TNFRSF18, TNFRSF1B, TNFRSF4, TNFSF8, TOX2, TPT1, TRAF1, TRAF3IP2, TRIB2, TRPM6, TTBK1, TTC39C, UBA52, UBASH3B, UHMK1, UST, UTP3, VMP1, VWA8, YBX1, ZAP70, ZC3H12D, ZEB2, ZFHX3, ZNF462, ZNF593, ZNF831
Column: EJI-55-e70106-s004.xlsx-Supporting_Information_Table_8-gene

Genes (1968): A4GALT, AAAS, AAR2, AARS1, ABCB8, ABCF2, ABHD17A, ABR, ABRACL, ABTB3, ACAA1, ACAA2, ACADL, ACAP1, ACAP3, ACAT1, ACLY, ACO2, ACOT7, ACSBG2, ACSL5, ACSS2, ACTB, ACTG1, ACTL6A, ACTR1A, ACTR2, ACTR3, ACTR6, ADCY6, ADI1, ADIPOR1, ADIPOR2, ADO, ADSS1, AHCY, AHCYL1, AK2, AKAP8L, AKR1B1, AKT2, ALAD, ALAS1, ALDH3A2, ALDH4A1, ALDOC, ALG8, ALKBH5, ALYREF, AMPD3, ANAPC11, ANAPC16, ANAPC2, ANAPC4, ANKRD39, ANKRD49, ANKRD61, ANLN, ANP32B, ANP32E, ANXA11, ANXA2, ANXA6, AP1B1, AP1S1, AP1S2, AP2B1, AP2M1, AP2S1, AP4M1, AP5M1, APBA1, APBA3, APEH, APLP2, APRT, ARCN1, ARF1, ARF3, ARF4, ARF6, ARFRP1, ARHGAP19, ARHGAP25, ARHGAP30, ARHGAP45, ARHGDIA, ARHGDIB, ARHGEF39, ARL5A, ARL6IP1, ARMC6, ARNT, ARPC1B, ARPC2, ARPC3, ARPC4, ARPC5, ARRB1, ARRDC1, ARVCF, ASB8, ASCC1, ASCL4, ASNS, ASNSD1, ASPM, ASXL1, ATAD2, ATAD3A, ATAD5, ATF1, ATG101, ATG12, ATG9A, ATIC, ATP11C, ATP1A1, ATP23, ATP5F1B, ATP5F1D, ATP5F1E, ATP5MC1, ATP5MC3, ATP5ME, ATP5MF, ATP5MG, ATP5MJ, ATP5MK, ATP5PB, ATP5PD, ATP5PF, ATP5PO, ATP6V0B, ATP6V0C, ATP6V0E1, ATP6V1D, ATP6V1G1, ATPAF1, ATXN1, ATXN3, AUP1, AURKA, AZIN1, B2M, B3GAT3, B3GNT5, B4GALT7, BAAT, BABAM1, BAG4, BAIAP2, BAK1, BARD1, BATF, BAZ2A, BBIP1, BCAS2, BCCIP, BCL2A1, BCL2L10, BCL7B, BCR, BEAN1, BID, BIN2, BIRC2, BIRC5, BLM, BLMH, BLOC1S1, BLTP2, BMS1, BNIP3, BOK, BOLA1, BOLA3, BORA, BORCS7, BRCA1, BRCA2, BRD2, BRD7, BRI3BP, BRMS1L, BRPF1, BTBD8, BTF3, BTF3L4, BTK, BUB1, BUB1B, BUB3, BUD31, BYSL, BZW1, C11orf58, C1D, C1GALT1, C1QBP, C1orf52, C4A, C8orf82, CA5B, CAB39, CACTIN, CACYBP, CAD, CALM1, CALM2, CALR, CANX, CAP1, CAPG, CAPN11, CAPN2, CAPZA1, CAPZB, CARD9, CASC3, CASP3, CAST, CBX1, CBX3, CBX4, CBX5, CCDC124, CCDC25, CCDC50, CCDC59, CCDC61, CCDC69, CCNA2, CCNB1, CCNF, CCNG2, CCNI, CCR2, CCR5, CCR6, CCSAP, CCT2, CCT3, CCT4, CCT5, CCT6A, CCT7, CD151, CD164, CD274, CD3D, CD48, CD74, CD81, CD99, CDC20, CDC25A, CDC26, CDC34, CDC37, CDC45, CDC7, CDCA2, CDCA3, CDCA7, CDCA7L, CDIP1, CDK1, CDK12, CDK2, CDK2AP2, CDK5RAP3, CDKN2A, CDKN2AIP, CDKN2C, CDKN3, CDT1, CDV3, CEBPG, CEBPZOS, CENPA, CENPC, CENPE, CENPF, CENPH, CENPI, CENPK, CENPL, CENPM, CENPN, CENPP, CENPQ, CENPS, CENPT, CENPU, CENPW, CENPX, CEP131, CEP135, CEP192, CEP20, CEP55, CETN1, CFAP20, CGAS, CHAF1B, CHAMP1, CHCHD1, CHCHD10, CHCHD2, CHCHD4, CHD1L, CHD4, CHEK1, CHLSN, CHMP1A, CHMP3, CHMP6, CHPF2, CHTF18, CHTF8, CHTOP, CHURC1, CIAO1, CIAO2A, CIAO2B, CIAPIN1, CIB1, CIP2A, CISD3, CIT, CITED4, CIZ1, CKAP2, CKAP5, CKB, CKS1B, CLIC2, CLK3, CLN8, CLNS1A, CLPX, CLSPN, CLTA, CLTB, CLTC, CLU, CMC2, CMC4, CMPK1, CMTM3, CNBP, CNDP2, CNIH1, CNN2, CNOT11, CNOT8, CNOT9, CNP, CNTLN, CNTRL, COA5, COA6, COG4, COG8, COIL, COMMD4, COMMD7, COMMD8, COMT, COPA, COPB1, COPB2, COPE, COPG1, COPS3, COPS4, COPS5, COPS7A, COPS7B, COPS8, COPS9, COQ4, COQ5, COQ9, CORO1C, CORO7, COTL1, COX14, COX17, COX4I1, COX5A, COX5B, COX6A1, COX6C, COX7A2, COX7B, COX7C, COXFA4, CPAP, CPLANE2, CPSF2, CPSF3, CPSF4, CRIP1, CRKL, CS, CSK, CSNK1G2, CSNK2A1, CSNK2A2, CSRNP1, CSRP1, CSTF2, CTCF, CTDSP1, CTLA4, CTPS1, CTSC, CTSD, CTSS, CTSZ, CUEDC2, CWC15, CWC25, CX3CR1, CYB561A3, CYCS, CYP51A1, DAD1, DAP3, DAW1, DAXX, DAZAP2, DBF4, DBI, DBNL, DCAF13, DCK, DCLK2, DCPS, DCTN2, DCTN3, DCTN6, DDA1, DDB1, DDIT4, DDRGK1, DDX11, DDX18, DDX19B, DDX21, DDX23, DDX27, DDX49, DDX54, DENND10, DENR, DEPDC1, DEPDC1B, DGKI, DGKZ, DHCR24, DHFR, DHX33, DHX37, DHX38, DHX8, DIAPH3, DIMT1, DKC1, DLD, DLGAP5, DLST, DMAC2, DNA2, DNAAF10, DNAJB1, DNAJB11, DNAJC8, DNAJC9, DNAL4, DNMT1, DNTTIP1, DOHH, DOK2, DOK3, DPH7, DPM1, DPM2, DRAP1, DSCC1, DSN1, DST, DSTN, DTD1, DTX1, DTYMK, DUS1L, DUSP1, DUSP10, DUSP19, DUSP23, DUT, DVL3, DYNC1H1, DYNLL2, DYNLRB1, DYNLT1, E2F1, E2F2, E2F3, E2F4, E2F8, EBNA1BP2, ECD, ECE1, ECH1, ECT2, EDF1, EEF1A1, EEF1B2, EEF1G, EEF2, EEIG2, EFHD1, EFHD2, EFTUD2, EI24, EIF1, EIF1AX, EIF1B, EIF2B4, EIF2S1, EIF2S2, EIF2S3, EIF3A, EIF3B, EIF3D, EIF3E, EIF3F, EIF3G, EIF3I, EIF3J, EIF3K, EIF3L, EIF3M, EIF4A3, EIF4B, EIF4EBP1, EIF4G1, EIF4G2, EIF5A2, EIF5B, EIF6, ELOA, ELOB, ELOF1, ELOVL6, EMB, EMC3, EMC6, EMC8, EME1, EMG1, ENO1, ENSA, ENTR1, ENY2, EPB41L2, EPHB6, ERCC6L, ERGIC2, ERH, ERI2, ERP29, ESD, ESPL1, ESS2, ESYT1, ETAA1, ETF1, ETV3, EXO1, EXOC8, EXOSC2, EXOSC5, EZH2, FAAP100, FADD, FAHD2A, FAM133B, FAM168A, FAM174C, FAM177A1, FAM181A, FAM193B, FAM32A, FAM43A, FAM78A, FANCD2, FANCE, FANCI, FANCL, FARSA, FAS, FASTK, FASTKD4, FBH1, FBP1, FBXL14, FBXO39, FBXO46, FBXO5, FBXW5, FCF1, FDFT1, FDPS, FDX2, FECH, FEM1B, FEN1, FERMT3, FGFR1OP2, FH, FKBP11, FKBP14, FKBP1A, FKBP3, FKBP8, FLII, FLOT2, FMC1, FN3KRP, FNTB, FOXM1, FOXP3, FOXRED1, FPGS, FSAF1, FSBP, FSTL4, FTH1, FTL, FTSJ3, FUNDC2, FZR1, G2E3, G3BP1, GAB3, GABARAPL2, GABPB2, GADD45GIP1, GAPDH, GAR1, GARS1, GATAD1, GATC, GATD1, GATD3, GCLM, GCSH, GDA, GDF3, GDI1, GDPD5, GEMIN5, GET4, GFPT1, GGA1, GGA2, GGCT, GGH, GHITM, GINS1, GINS2, GIT1, GLMP, GLO1, GLOD4, GLRX2, GLRX5, GMFB, GMNN, GMPPB, GMPR2, GMPS, GNAI2, GNAI3, GNG2, GNG5, GNPDA1, GOT2, GPI, GPM6B, GPN3, GPR171, GPR174, GPR55, GPSM2, GPX1, GPX4, GRAMD4, GRAPL, GRB10, GRK6, GRPEL1, GRSF1, GSDME, GSR, GSTA3, GSTM2, GSTM3, GSTO2, GTF2H5, GTF3C2, GTF3C6, GTPBP1, GTPBP4, GTSE1, GUK1, H1-10, H2AX, H2AZ1, H3-3B, H3-5, HADHA, HADHB, HAPSTR1, HASPIN, HAUS1, HAUS3, HAUS6, HCLS1, HDAC1, HDAC4, HDAC8, HDDC2, HDDC3, HDGF, HDGFL2, HDLBP, HECTD3, HELLS, HES4, HGH1, HHEX, HIC2, HIGD1C, HIGD2A, HIKESHI, HINT1, HINT2, HK1, HK2, HLA-DMA, HMCES, HMG20B, HMGA1, HMGB1, HMGB2, HMGB3, HMGN1, HMGN4, HMGN5, HMMR, HMOX2, HNRNPA1, HNRNPAB, HNRNPM, HOPX, HP1BP3, HPF1, HPRT1, HPS1, HPS6, HRAS, HRH2, HSBP1, HSCB, HSD17B10, HSDL2, HSP90AB1, HSPA14, HSPA8, HSPA9, HSPD1, HSPE1, HTATIP2, HTRA2, HYLS1, HYOU1, HYPK, IAH1, IBA57, ICOS, ID3, IDH2, IDH3A, IDH3B, IER3IP1, IFI27L2, IFI35, IFI6, IFITM5, IFT20, IFT52, IK, IKZF2, IL18R1, IL18RAP, IL1R1, IL21R, IL2RA, IL2RB, IL33R, IL6ST, ILK, IMMT, IMP4, IMPDH2, INCENP, ING5, INIP, INTS1, INTS10, INTS11, INTS13, INTS3, INTS5, IPCEF1, IPO5, IPO7, IPO9, ISCU, ITGB2, ITGB3BP, ITGB8, ITM2C, ITPA, JMJD6, JOSD1, JPT2, JUND, KANSL2, KANSL3, KARS1, KAT14, KAT2A, KBTBD4, KCNAB2, KCTD10, KCTD12, KDM1A, KDSR, KGD4, KHDRBS1, KIAA1143, KIAA1191, KIAA1671, KIF11, KIF14, KIF15, KIF18A, KIF18B, KIF20A, KIF20B, KIF21B, KIF23, KIF2C, KIF4B, KIFC1, KLF10, KLHDC2, KLHL12, KLHL28, KLHL36, KNL1, KNSTRN, KNTC1, KPNA2, KPNB1, KSR1, KXD1, L3MBTL2, LAMTOR2, LAMTOR5, LAP3, LARS1, LASP1, LAT, LBR, LDHA, LDHB, LEO1, LHFPL5, LIG1, LIMD1, LIX1L, LMNB1, LMNB2, LONP1, LRP8, LRR1, LRRC40, LRRC59, LRSAM1, LSM1, LSM12, LSM3, LSM4, LSM5, LSM6, LSM7, LSS, LTA4H, LTAP1, LYAR, LYPLA1, LYPLA2, LYRM2, LYSMD2, MACF1, MAD2L1, MAD2L2, MAF, MAIP1, MAK16, MANF, MAP1LC3B, MAP1S, MAP2, MAP2K2, MAP2K3, MAP4K5, MAP7D1, MAPK4, MAPKAPK2, MAPRE1, MAPT, MAX, MBD2, MBD3, MBD4, MCAT, MCFD2, MCL1, MCM10, MCM2, MCM3, MCM4, MCM5, MCM6, MCMBP, MCRIP1, MCRS1, MCTP2, MCTS1, MDH1, MDH2, MEA1, MED16, MED24, MED28, MED29, MED9, MELK, METAP2, METRNL, MFAP1, MGAT4B, MGAT5B, MGST3, MICAL2, MICALL1, MICOS10, MICOS13, MIF, MIS12, MIS18A, MIS18BP1, MITD1, MITF, MKNK2, MLF2, MMP15, MOB1A, MOB3A, MORF4L2, MOV10, MPC1L, MPHOSPH6, MPI, MPP1, MPV17L2, MRGBP, MRI1, MROH1, MRPL10, MRPL12, MRPL13, MRPL15, MRPL17, MRPL18, MRPL2, MRPL20, MRPL21, MRPL24, MRPL27, MRPL28, MRPL32, MRPL33, MRPL35, MRPL36, MRPL37, MRPL38, MRPL40, MRPL41, MRPL44, MRPL45, MRPL46, MRPL48, MRPL49, MRPL50, MRPL51, MRPL53, MRPL54, MRPL57, MRPL58, MRPL9, MRPS11, MRPS12, MRPS14, MRPS15, MRPS16, MRPS17, MRPS2, MRPS21, MRPS26, MRPS31, MRPS33, MRTO4, MSL1, MSMO1, MTA2, MTBP, MTCH2, MTFR1L, MTHFD2, MTMR14, MVD, MVP, MXD1, MXD3, MXI1, MYB, MYBBP1A, MYBL1, MYBL2, MYCBP, MYD88, MYG1, MYH9, MYL12A, MYL12B, MYL6, MYO1F, MYO1G, MZT1, NAA10, NAA20, NAA50, NAB1, NACA, NAIF1, NAP1L1, NAPA, NARS1, NASP, NAT10, NAV3, NAXE, NBEAL2, NCAPD2, NCAPD3, NCAPG, NCAPG2, NCAPH, NCAPH2, NCBP2, NCKAP1L, NDC1, NDC80, NDFIP1, NDUFA1, NDUFA12, NDUFA13, NDUFA2, NDUFA5, NDUFA6, NDUFA8, NDUFAB1, NDUFAF8, NDUFB10, NDUFB2, NDUFB3, NDUFB4, NDUFB5, NDUFB6, NDUFB8, NDUFB9, NDUFC2, NDUFS1, NDUFS2, NDUFS3, NDUFS5, NDUFS6, NDUFS7, NDUFS8, NDUFV1, NDUFV2, NDUFV3, NEDD8, NEIL3, NEK2, NEK6, NELFCD, NEMF, NEMP2, NET1, NFKB2, NFKBIA, NFKBIB, NFRKB, NHERF1, NHP2, NIBAN1, NICN1, NIFK, NIN, NIP7, NIPSNAP3A, NLRC3, NME2, NMI, NMRK2, NMT1, NMT2, NOC2L, NOC4L, NOCT, NOL12, NOL9, NOLC1, NOM1, NONO, NOP16, NOP2, NOP53, NOP56, NOP58, NOS2, NOX1, NPC2, NPEPL1, NPM1, NPM3, NR2C2AP, NR4A3, NRAS, NSA2, NSD2, NSFL1C, NSL1, NSMCE3, NT5C1B, NT5C3B, NT5M, NUB1, NUBP1, NUBP2, NUCB2, NUCKS1, NUCLEOLIN, NUDC, NUDCD3, NUDT1, NUDT16L1, NUDT2, NUDT21, NUDT3, NUF2, NUGGC, NUMA1, NUP160, NUP35, NUP43, NUP62, NUP88, NUP98, NUS1, NUSAP1, NXN, OAT, OAZ1, OGG1, OIP5, OPA3, ORC4, ORC6, OSBPL3, OTUB1, OTUD6A, PA2G4, PAAF1, PABPC1, PAF1, PAIP2B, PAK1IP1, PALD1, PAM16, PAN2, PANK3, PARD3, PARK7, PARP1, PARPBP, PATL2, PBK, PCBD2, PCBP2, PCBP4, PCIF1, PCNA, PCNP, PCYT1A, PDAP1, PDCD1, PDCD5, PDCL3, PDE12, PDIA3, PDRG1, PDXP, PEBP1, PEX16, PEX19, PFDN1, PFDN2, PFDN4, PFDN5, PFDN6, PFN2, PGAM1, PGD, PGK2, PGLS, PGPEP1, PHB1, PHB2, PHF13, PHF19, PHF5A, PHKG1, PHPT1, PHRF1, PI4K2A, PI4K2B, PI4KB, PIEZO1, PIGBOS1, PIGS, PIK3R2, PIMREG, PIN1, PIN4, PIP5K1A, PITHD1, PITPNM1, PKLR, PLA2G12A, PLCG2, PLEKHA2, PLEKHA3, PLEKHB1, PLEKHJ1, PLK1, PLK4, PLP2, PLPBP, PMP22, PMPCA, PMPCB, PMVK, PNO1, PNPLA2, PNRC1, PNRC2, POLA2, POLD2, POLD3, POLD4, POLDIP2, POLE, POLE2, POLE3, POLE4, POLQ, POLR1B, POLR1D, POLR1E, POLR2D, POLR2E, POLR2F, POLR2H, POLR2I, POLR2L, POLR3K, POMP, POU3F4, PPA1, PPCS, PPIA, PPIE, PPIF, PPIH, PPIL1, PPM1G, PPP1CA, PPP1R2, PPP1R8, PPP1R9B, PPP2R2C, PPP6C, PPRC1, PPWD1, PRADC1, PRC1, PRCC, PRDM1, PRDM11, PRDX1, PRDX3, PRDX4, PRDX6, PREB, PRELID1, PRELID3B, PRIM1, PRIMPOL, PRKAB1, PRKAG1, PRKAG2, PRKAR1A, PRMT5, PRPF19, PRPF38A, PRPF40A, PRPF6, PRPF8, PRR11, PRR5L, PRR7, PSIP1, PSMA1, PSMA2, PSMA3, PSMA4, PSMA5, PSMA6, PSMA7, PSMB1, PSMB2, PSMB3, PSMB4, PSMB5, PSMC2, PSMC3, PSMC3IP, PSMC5, PSMD10, PSMD11, PSMD12, PSMD13, PSMD2, PSMD3, PSMD4, PSMD5, PSMD6, PSMD7, PSMD8, PSME1, PSME3, PSME3IP1, PSMF1, PSMG4, PTGES3, PTGES3L, PTGR1, PTK2B, PTMA, PTP4A2, PTPA, PTPMT1, PTPN6, PTPN7, PTPN9, PTPRJ, PTTG2, PXN, PYGL, PYGO2, PYM1, R3HCC1, RAB11A, RAB1B, RAB21, RAB33B, RAB35, RAB37, RAB3IL1, RAB5C, RAB7A, RABEPK, RABIF, RAC2, RACGAP1, RACK1, RAD21, RAD23A, RAD51, RAD54B, RAD9A, RAI2, RALBP1, RAN, RANBP1, RANBP3, RANGAP1, RAP1A, RAP2B, RAP2C, RARA, RARS1, RASAL3, RASGEF1A, RASSF5, RBBP4, RBBP5, RBBP7, RBIS, RBL1, RBM15B, RBM17, RBM18, RBM22, RBM24, RBM34, RBM7, RBM8A, RBMXL3, RBPMS, RBX1, RCC1, RDM1, RDX, RECQL4, RETSAT, REXO2, REXO4, RFC2, RFC3, RFC4, RFC5, RFWD3, RFX2, RFXAP, RGL2, RGS14, RGS18, RGS4, RHOA, RHOG, RIC8A, RIDA, RIF1, RILPL1, RILPL2, RMI2, RNASEK, RNF130, RNF14, RNF166, RNF19B, RNF20, RNF208, RNF213, RNF26, RNF34, RNF41, RNF43, RNF7, RNH1, RNPS1, ROMO1, RPA1, RPA2, RPA3, RPIA, RPN1, RPP25L, RPP38, RPUSD3, RRM1, RRM2, RRM2B, RRP12, RRP7A, RRS1, RTCB, RTF1, RTKN2, RTRAF, RUNDC1, RUSC1, RUVBL1, RWDD1, SAP30, SARS1, SAV1, SAYSD1, SBF2, SCAMP4, SCCPDH, SCO1, SCO2, SCP2, SDC4, SDCBP, SDCBP2, SDF2, SDF2L1, SDHAF2, SDHAF4, SDHB, SDHC, SDHD, SEC13, SEC22B, SEC61A1, SEC61B, SEC61G, SELENOI, SELENOM, SELENOS, SELENOW, SEPHS1, SEPTIN2, SEPTIN8, SERBP1, SERF2, SERP1, SERPINB1, SERPINB6, SET, SF3A1, SF3A2, SF3A3, SF3B4, SF3B5, SF3B6, SFXN1, SGO1, SH2D1A, SH2D3C, SH3BGRL3, SH3BP1, SHC1, SHCBP1, SHF, SIAH2, SIKE1, SIRT5, SIVA1, SKA3, SKIC2, SKP1, SLBP, SLC16A10, SLC19A1, SLC25A3, SLC25A38, SLC25A39, SLC25A5, SLC25A6, SLC29A1, SLC35B1, SLC35B2, SLC35F2, SLC37A4, SLC39A6, SLC4A4, SLC7A3, SLC7A6OS, SLCO4A1, SLIRP, SLX4, SLX4IP, SMAD3, SMAD6, SMARCA4, SMARCA5, SMARCB1, SMARCC1, SMARCC2, SMARCD1, SMARCD2, SMARCE1, SMC2, SMC3, SMDT1, SMIM15, SMIM19, SMIM20, SMIM29, SMIM8, SMNDC1, SNAP29, SNAPC5, SNIP1, SNRNP200, SNRNP27, SNRNP40, SNRPA1, SNRPB2, SNRPC, SNRPD1, SNRPD3, SNRPE, SNRPF, SNRPN, SNX1, SNX12, SNX17, SNX24, SOAT1, SOD1, SOX5, SP1, SPATS2, SPC25, SPCS1, SPCS3, SPDL1, SPECC1, SPG21, SPHK1, SPHKAP, SPRYD3, SPTSSA, SQLE, SREBF2, SRF, SRGAP3, SRGN, SRI, SRP19, SRP72, SRP9, SRPRA, SRRD, SRXN1, SSBP1, SSBP4, SSNA1, SSR2, SSR3, SSRP1, ST6GALNAC3, STAMBPL1, STAT3, STAT5A, STAT6, STIL, STIM1, STIP1, STK25, STK38, STK39, STK4, STK40, STMN1, STMP1, STOM, STOML2, STRIP1, STUB1, STX11, SUCLG1, SUMO1, SUMO2, SUMO3, SUOX, SUPT4H1, SUPT5H, SUPT6H, SURF1, SURF6, SUZ12, SVBP, SWAP70, SWI5, SYF2, SYNC, SYNE3, SYT11, SYTL2, SYTL3, TAB1, TACC3, TADA2A, TAF1, TAF10, TAF11, TAF12, TAF13, TAF5, TAF7, TAF8, TAGLN2, TALDO1, TANGO2, TARBP2, TBC1D10A, TBC1D20, TBC1D4, TBCA, TBL2, TBL3, TBX21, TBXT, TCEANC2, TCOF1, TEDC1, TERF1, TERF2, TEX14, TFAM, TFCP2, TFRC, TGFB1, THAP4, THAP5, THAP8, THOC3, THOC5, THOC7, THOP1, THYN1, TICRR, TIMCC, TIMM10, TIMM13, TIMM17B, TIMM8A, TIMM9, TIPE1, TIPRL, TK1, TKTL1, TLE1, TLE3, TLN1, TMED10, TMED2, TMED7, TMEM101, TMEM126A, TMEM138, TMEM141, TMEM14C, TMEM170B, TMEM183A, TMEM203, TMEM208, TMEM248, TMEM250, TMEM258, TMEM263, TMEM267, TMEM41B, TMEM64, TMEM71, TMPO, TMSB4X, TMUB1, TNFRSF18, TNFRSF1B, TNFRSF4, TNFSF10, TNFSF8, TNIP1, TNPO3, TOMM20, TOMM22, TOMM40L, TOMM5, TOMM6, TOMM7, TOP2A, TOPBP1, TOR1A, TOR1AIP1, TP53, TP73, TPD52L2, TPI1, TPM1, TPM3, TPM4, TPRG1L, TPRKB, TPT1, TPX2, TRABD, TRAF1, TRAF2, TRAF3IP2, TRAF5, TRAIP, TRAP1, TRAPPC2L, TRAPPC3, TRAPPC5, TRAPPC6A, TRIB2, TRIM41, TRIM62, TSLIG1, TSN, TSPO, TSSC4, TTC32, TTF1, TTK, TTLL13, TUBA1A, TUBB2B, TUBB3, TUBB4B, TUBG1, TWF2, TWSG1, TXLNA, TXN, TXNDC5, TXNL1, TYMS, UBA5, UBA52, UBALD1, UBALD2, UBAP2L, UBASH3B, UBB, UBE2B, UBE2G2, UBE2Q1, UBE2T, UBE2U, UBFD1, UBL5, UBL7, UBQLN4, UBR7, UBTD1, UBTF, UCHL5, UCK2, UFC1, UGDH, UHMK1, UHRF1, UMPS, UNC119B, UNC13B, UNG, UQCC5, UQCC6, UQCR10, UQCR11, UQCRB, UQCRC1, UQCRC2, UQCRFS1, UQCRHL, UQCRQ, URM1, UROD, USO1, USP1, USP18, USP19, USP36, USP37, USP39, USP5, UTP11, UTP3, UTP4, VAMP3, VASP, VCP, VDAC2, VDR, VIM, VPS16, VPS18, VPS33A, VPS33B, VPS4A, VPS4B, VPS51, VPS72, WBP11, WDHD1, WDR18, WDR5B, WDR76, WDR81, WEE1, WIPF2, WSB2, WWP2, XBP1, YARS1, YBX1, YBX3, YIF1B, YIPF5, YTHDF2, YWHAB, YWHAQ, ZAP70, ZBTB10, ZC3H12A, ZC3H12C, ZC3H12D, ZC3H15, ZC3H18, ZDHHC18, ZEB2, ZGPAT, ZMAT2, ZMIZ2, ZNF142, ZNF335, ZNF367, ZNF512, ZNF513, ZNF593, ZNF639, ZNF706, ZNF831, ZNHIT3, ZPR1, ZW10, ZWILCH
Column: EJI-55-e70106-s003.xlsx-Supporting_Information_Table_8-gene

Paper: PMC12716188
